Paper: PMC9886283 (part 193 of 238)
Gene lists read by software from the paper's tables and supplementary files (Rummagene). Names were converted to human gene symbols, whatever the organism studied; row order is not kept.

Column: Table1.XLSX-target_module_dn_symbol-Unnamed_150
Caption: Click here for additional data file
Genes (2472): A2M A4GALT AAAS AACS AAK1 AARS1 ABAT ABCA7 ABCB4 ABCC3 ABCC4 ABCE1 ABCF3 ABHD2 ABHD5 ABI3BP ABL1 ABLIM3 ACACA ACADVL ACBD3 ACE ACHE ACKR4 ACOT9 ACOX1 ACP1 ACP3 ACP5 ACSL1 ACSL3 ACTB ACTN1 ACTN2 ACTN4 ACTR2 ACVR2A ACVRL1 ADAM22 ADAMTS1 ADAMTS2 ADAMTS3 ADAMTS6 ADAMTSL2 ADARB2 ADAT1 ADCY3 ADCY7 ADD1 ADD2 ADGRB2 ADGRB3 ADGRE5 ADGRF5 ADI1 ADIPOQ ADK ADM2 ADORA3 AEBP1 AEN AFG3L2 AFTPH AGA AGAP1 AGFG1 AGPAT1 AGPAT4 AGPS AGRN AGT AGTPBP1 AHCY AHCYL2 AHSA1 AIDA AIMP2 AJAP1 AK1 AK2 AK5 AKIP1 AKR1A1 AKR1B1 AKR7A2 AKTIP ALAS1 ALDH18A1 ALDH1A1 ALDH9A1 ALDOA ALG3 ALG5 ALG8 ALOX15B AMBRA1 AMD1 AMPD1 AMPH ANAPC5 ANGEL1 ANGPT2 ANGPTL2 ANKMY1 ANKRA2 ANKRD10 ANKRD12 ANKRD46 ANP32B ANPEP ANXA1 ANXA3 ANXA4 ANXA5 ANXA7 AOC2 AP2S1 AP3D1 AP5Z1 APAF1 APBB1 APEX1 APIP APLP2 APOBR APOC1 APOL6 APOM APP APPBP2 APRT AQP4 AR AREL1 ARF1 ARF4 ARF6 ARFGEF1 ARG2 ARGLU1 ARHGAP11A ARHGAP17 ARHGAP19 ARHGAP44 ARHGEF10L ARHGEF15 ARHGEF2 ARHGEF40 ARHGEF7 ARID4A ARIH2 ARL2 ARL2BP ARL4D ARL6IP4 ARL6IP5 ARMCX4 ARMCX5 ARMCX6 ARNT ARPC1A ARPC3 ARPC5L ARPP19 ARRB1 ASB13 ASB6 ASCC3 ASIC2 ASIC3 ASNSD1 ASPN ASTN2 ATAD2 ATF4 ATF6 ATF7IP ATG101 ATG4B ATMIN ATOSB ATP1A3 ATP1B3 ATP2A3 ATP2B2 ATP2B4 ATP2C1 ATP5F1A ATP5F1E ATP5MC1 ATP5MJ ATP5PF ATP6AP2 ATP6V0D1 ATP6V0E2 ATP6V1E1 ATP6V1G1 ATP8B2 ATRAID ATXN1 ATXN7L3B AUH AUNIP AURKA AURKAIP1 AXL B4GALT2 BABAM2 BACE1 BAG2 BAG3 BAMBI BANF1 BAZ1A BAZ1B BAZ2B BBOF1 BBS9 BBX BCKDHB BCKDK BCL11B BCL2L13 BCL2L2 BCL6 BCL7B BCL9 BCLAF1 BCOR BCR BEAN1 BECN1 BEND5 BEST1 BET1L BEX1 BICRA BICRAL BID BIN1 BIN2 BIN3 BIRC5 BLCAP BLK BLTP2 BLVRA BMS1 BNIP2 BNIP3L BOP1 BPNT2 BRCA2 BRD3 BRD8 BRPF1 BRWD1 BTBD1 BTD BTN2A1 BTN3A2 BTRC BUB1 BUB1B BUD23 BYSL BZW1 C10orf88 C11orf24 C1QBP C1QL1 C2CD2 C2CD5 C5orf15 C6orf62 C8orf33 CA5B CA6 CABIN1 CACNA1C CACNA1G CACNA1I CACNA2D1 CACNB1 CACNB3 CAD CALB2 CALR CALU CALY CAMK2N1 CAMKV CAMSAP2 CAP1 CAPN11 CAPN15 CAPN3 CAPN5 CAPNS1 CAPRIN1 CAPZA2 CARM1 CARS1 CASC3 CASP1 CASP5 CASP9 CASQ1 CASZ1 CBL CBLB CBR1 CBR3 CBX1 CBX3 CBX5 CCDC106 CCDC121 CCDC134 CCDC15 CCDC177 CCDC186 CCDC28B CCDC47 CCDC51 CCDC86 CCIN CCK CCNB1 CCNB2 CCND1 CCNG1 CCR4 CCT3 CCT4 CCT5 CCT6A CCT7 CD151 CD180 CD209 CD248 CD3D CD52 CD59 CD81 CDC123 CDC25A CDC25B CDC42SE1 CDC45 CDC6 CDCA3 CDCA4 CDCP1 CDH2 CDH22 CDH6 CDH9 CDK1 CDK18 CDK4 CDK7 CDKAL1 CDKN2D CDKN3 CDON CDR2 CDT1 CEACAM6 CEBPA CELSR1 CENPA CENPF CENPN CENPU CEP104 CEP135 CEP170 CEP55 CERS4 CES2 CFAP69 CFD CHAF1A CHCHD7 CHD5 CHERP CHI3L1 CHMP2A CHMP4A CHPT1 CHRNA10 CHTOP CIAO3 CIB1 CIRBP CIRSR CIZ1 CKAP2 CKAP5 CLBA1 CLCN2 CLEC16A CLEC2B CLEC5A CLIC1 CLIC4 CLINT1 CLN5 CLPP CLSTN1 CLTA CLTB CNDP2 CNN1 CNNM1 CNNM2 CNOT3 CNOT7 COASY COBL COG2 COG7 COL18A1 COL3A1 COL4A2 COL5A3 COL6A2 COPA COPB1 COPS5 COPS7B COQ7 COQ8A CORIN CORO1B CORO1C COTL1 COX15 COX17 COX4I1 COX6B1 COX6C COX7A2 COX8A COXFA4L2 CPE CPNE3 CPPED1 CPSF7 CPT2 CRABP1 CRAT CREBL2 CRHR1 CRISP2 CRK CRKL CRTAM CRYL1 CRYZL1 CSE1L CSF1 CSF2RB CSGALNACT2 CSNK1A1 CSNK1G3 CSNK2A2 CSPG4 CSRNP2 CSRNP3 CSRP1 CST3 CSTPP1 CTBP1 CTNNB1 CTNNBL1 CTNND1 CTR9 CTSC CUEDC2 CUTC CUX2 CX3CL1 CXCL1 CXCL12 CXCL14 CYB561D2 CYB5A CYB5R1 CYBA CYC1 CYCS CYLD CYP27B1 CYP3A4 CYP4F11 CYRIA CYTH1 CZIB DAAM1 DAAM2 DAD1 DAG1 DALRD3 DAP DARS1 DAZAP1 DAZAP2 DBF4 DBF4B DCAF15 DCK DCLK2 DCTD DCTN4 DCUN1D2 DCX DCXR DDIT4 DDOST DDX11 DDX18 DDX24 DDX25 DDX39A DDX41 DDX42 DDX46 DDX49 DDX5 DDX52 DDX54 DDX60 DECR2 DEFB1 DENND1A DENND1C DENND4A DEPP1 DERA DGCR2 DGKA DHDDS DHFR DHODH DHRS11 DHRS12 DHRS3 DHX34 DIMT1 DIP2A DIPK1A DIPK2B DIXDC1 DKC1 DKK1 DKK2 DLAT DLD DLG3 DLGAP1 DMAC2 DMAC2L DMD DMPK DNAAF1 DNAI4 DNAJA1 DNAJB1 DNAJB5 DNAJC10 DNAJC11 DNAJC17 DNAJC28 DNAJC3 DNAJC7 DNAJC9 DNM1L DNM2 DNMT1 DNMT3A DOCK1 DOCK3 DOCK9 DOP1B DPM2 DPM3 DPP3 DPY19L4 DPYSL2 DRAP1 DRC3 DROSHA DSC2 DSE DSG3 DSN1 DST DTX3 DTYMK DUSP1 DUSP11 DUSP12 DUSP8 DVL2 DYM DYNC1LI1 DYNLRB1 DYNLT1 E2F4 E2F6 E2F8 EBF2 EBNA1BP2 ECHDC3 ECI2 EDC3 EDF1 EDNRB EEF1A1 EFCAB14 EFEMP2 EFNA1 EFNB1 EFR3B EGFL6 EHBP1 EHBP1L1 EIF1AX EIF2AK2 EIF2B4 EIF3D EIF3E EIF3F EIF3K EIF4B EIF4E EIF4EBP1 EIF4ENIF1 EIF4G2 EIF4H EIF5 ELAVL1 ELF1 ELF3 ELF4 ELOVL1 ELOVL6 ELP1 ELP5 EMC6 EMC8 EMP3 EN1 ENDOG ENO1 ENO2 ENOPH1 ENOSF1 ENOX2 ENPEP ENPP1 ENTPD1 ENTR1 ENTREP2 ENTREP3 EP400 EPHA3 EPHA5 EPS8L1 ERAL1 ERBB2 ERCC2 ERCC6L ERG28 ERGIC3 ERH ERN1 ERO1A ESD ESPL1 ESRP2 ESRRG ETF1 ETFB ETV7 EVI2A EVPL EXO1 EXOC5 EXOG EXOSC2 EXOSC8 EXOSC9 EXT1 EYA1 EZH1 EZR F2R FABP5 FADS3 FAF1 FAM111A FAM120A FAM13B FAM149A FAM163A FAM168B FAM174C FAM193A FAM216A FAM32A FAM8A1 FARP1 FAS FASTKD2 FASTKD3 FAT2 FBLN1 FBLN5 FBXL14 FBXO21 FBXO42 FBXW11 FBXW4 FCGR2B FDFT1 FEN1 FER FEZ2 FEZF2 FGD2 FGF12 FGL2 FH FHIP2B FHL2 FIBP FIG4 FIS1 FKBP10 FKBP14 FKBP15 FKBP3 FKBPL FKTN FLCN FLOT2 FLT1 FN1 FOSL1 FOXC1 FOXF1 FOXJ2 FOXK2 FOXO1 FOXO3 FOXO4 FOXP3 FPGT FPR3 FRG1 FRK FRMPD4 FTL FUS FUT6 FUT8 FXN FZD1 FZD5 FZD6 FZD9 G3BP1 GAA GAB1 GABARAPL2 GABBR2 GABPB1 GABRA3 GABRA4 GABRG3 GADD45A GAGE1 GALK2 GALNT2 GALNT3 GAMT GAS2 GAS6 GCA GCFC2 GCHFR GCK GDAP2 GDF15 GDI2 GEM GET1 GFRA2 GGPS1 GIMAP6 GINS2 GJA4 GJA5 GJC2 GLA GLB1 GLB1L2 GLIPR1 GLO1 GLOD4 GLRX3 GLRX5 GLS GM2A GMCL1 GMDS GMFG GMPPA GMPR2 GNAQ GNAS GNB1 GNB2 GNG13 GNG5 GNPAT GNPDA1 GNRH1 GOLGA2 GOLGA4 GOLT1B GPATCH2 GPATCH2L GPC5 GPI GPNMB GPR107 GPR143 GPR161 GPR176 GPR22 GPR3 GRAMD1B GRAP GRB7 GREB1 GRIA1 GRIK1 GRIN1 GRK3 GRN GRP GRSF1 GSDMB GSE1 GSN GSS GSTP1 GTF2H4 GTF2H5 GTPBP3 GTSE1 GUCY1A1 GUCY1B1 GULP1 GYG2 GYS1 H2AC18 H2AC25 H2BC11 H3-3B HARS1 HARS2 HAS1 HAUS4 HAUS5 HDAC11 HDDC2 HECA HECTD4 HELLS HEPH HERC2 HERC4 HES2 HEXB HGS HIC1 HIC2 HIGD1A HIPK2 HIRIP3 HJURP HK1 HLA-DQB1 HLA-DQB2 HLCS HMBS HMCES HMG20B HMGB2 HMGCS1 HMGN1 HMGN3 HMGN5 HMOX2 HNRNPAB HNRNPH1 HNRNPK HNRNPR HNRNPU HNRNPUL1 HOMER1 HOXA10 HOXA3 HPRT1 HPS1 HR HRC HRH3 HRK HS2ST1 HSBP1 HSD11B2 HSD17B11 HSD17B12 HSD17B4 HSF2 HSP90AA1 HSP90B1 HSPA14 HSPA4 HSPA9 HSPB1 HSPBP1 HSPD1 HSPG2 HSPH1 HTATSF1 HUS1 HYAL3 HYAL4 IARS1 IARS2 IBTK ICAM3 ICOSLG IDH1 IDI1 IER2 IER3 IFIT1 IFITM2 IFNAR1 IFRD2 IFT122 IFT140 IFT22 IFT25 IFT27 IGBP1 IGF1R IGF2R IGFBP2 IGFBP3 IGFBP5 IGSF9B IKZF3 IL10 IL10RA IL11 IL12RB2 IL15RA IL17RA IL1A IL1RAPL1 IL24 IL4R IL6R IMP4 IMPA1 IMPA2 IMPACT IMPDH1 INCENP INPP1 INPP5J INTS1 IP6K2 IPO8 IQGAP1 IQGAP2 IQSEC3 IRAK4 IRF1 IRF2 ISCU IST1 ITGA1 ITGA3 ITGA4 ITGAM ITGB3BP ITGB5 ITGB8 ITIH3 ITPA ITPKA JCAD JMJD6 JPT1 JRKL KANK1 KANK2 KANSL2 KAT6A KBTBD4 KCNA1 KCNAB1 KCNAB3 KCNB1 KCNC4 KCND2 KCNH6 KCNJ16 KCNJ3 KCNJ8 KCNJ9 KCNK12 KCNK7 KCNMB2 KCNMB4 KCTD13 KCTD17 KCTD5 KCTD9 KDELR2 KDM1A KDM2A KDM3B KDM6B KDM8 KDR KERA KHDRBS1 KHNYN KHSRP KIAA0930 KIF1A KIF20A KIF22 KIF23 KIF2C KIF3C KIF5B KIFBP KIFC3 KLC1 KLF13 KLF7 KLF8 KLHDC10 KLHDC2 KLHL24 KLHL25 KLHL26 KLHL29 KLHL4 KLRF1 KMT5B KNL1 KPNA2 KPNB1 KREMEN2 KRT18 KRT19 KRT32 KRT7 KRT8 KTN1 L3MBTL1 LAD1 LAG3 LAGE3 LAIR1 LAMC1 LAMP5 LAMTOR5 LANCL1 LAPTM4B LARP1 LAX1 LBH LBP LBR LCOR LDAF1 LDHB LEMD3 LEPROT LFNG LGALS2 LGALS3 LGALS4 LHCGR LHPP LIAS LIG1 LILRA2 LILRB1 LILRB4 LIMD2 LIMK2 LIN37 LIN7B LLGL1 LMAN1 LMO1 LMO3 LONP1 LPAR2 LPGAT1 LRFN3 LRIG2 LRP10 LRP1B LRP2BP LRP4 LRPAP1 LRRC14 LRRC20 LRRC41 LRRC59 LRRC8D LRRFIP1 LSM4 LSM5 LSM6 LSM8 LTBP3 LUC7L3 LY6G6C LY6H LYL1 LZTFL1 LZTR1 LZTS1 MAB21L1 MACO1 MACROD1 MADD MAGED2 MAGEH1 MAGOH MAK16 MALT1 MAN2B1 MAP1A MAP1B MAP2 MAP2K2 MAP3K13 MAP3K6 MAP4K3 MAP9 MAPK10 MAPK9 MAPKAPK2 MAPRE3 MARK1 MARK3 MAST2 MBD1 MBNL1 MBTD1 MCF2L MCFD2 MCM2 MCM6 MCM7 MCM9 MCRS1 MCTP2 MCTS1 MDN1 ME1 MEAF6 MEAK7 MED15 MED21 MED22 MED25 MED6 MED7 MEIS2 MELK METRN METTL16 METTL17 METTL22 METTL5 MEX3D MFN1 MFSD6 MGAT2 MGP MGST2 MICA MICALL2 MID1 MIER2 MIF MILR1 MIS12 MKI67 MKNK2 MKRN2 MLF2 MMP14 MMP2 MMP24 MMP28 MMP3 MMRN2 MMS19 MMUT MNDA MNMIP1 MNX1 MOB1A MOBP MOCS2 MORC2 MORF4L1 MORF4L2 MPC2 MPHOSPH6 MPPE1 MPPED2 MPST MPZL1 MPZL2 MRFAP1L1 MRM1 MRM3 MRPL12 MRPL15 MRPL17 MRPL19 MRPL2 MRPL23 MRPL33 MRPL4 MRPL40 MRPL42 MRPS11 MRPS12 MRPS16 MRPS18B MRPS2 MRPS30 MRPS33 MRPS34 MRPS7 MRTFA MS4A6A MSH6 MSL3 MSN MST1 MT1E MTCH2 MTCL1 MTERF4 MTF2 MTFR1 MTG1 MTHFS MTNAP1 MTPAP MTSS2 MUTYH MVB12B MVP MXRA5 MXRA8 MYCBP MYCT1 MYF5 MYH9 MYLIP MYO15B MYO1D MYO9A MYO9B MZB1 N4BP2L1 N4BP3 NAA50 NAALADL1 NACA NACAD NALF2 NAP1L3 NAP1L4 NARF NAT1 NAT10 NBEA NCAPG2 NCBP1 NCBP3 NCF2 NCF4 NCK1 NCKAP1 NCOR2 NCR3 NDC1 NDEL1 NDFIP1 NDNF NDUFA1 NDUFA6 NDUFAF3 NDUFB1 NDUFB11 NDUFB3 NDUFB6 NDUFC1 NDUFS3 NDUFS6 NDUFS7 NDUFS8 NECAB2 NECTIN1 NEK7 NELFB NELL2 NEMP1 NENF NETO2 NEU3 NF1 NFASC NFATC2IP NFATC4 NFIB NFKB1 NFKBIL1 NHERF1 NHERF2 NHP2 NINL NIPA2 NIPBL NIPSNAP1 NIPSNAP3B NIT1 NLGN1 NLGN3 NMD3 NME4 NMT1 NOC3L NOL11 NOL6 NOLC1 NOTCH1 NOTCH2 NOTCH4 NPC1 NPDC1 NPLOC4 NPTX1 NPTX2 NPY NQO1 NR2C1 NRBP1 NRDC NRDE2 NRG1 NRG2 NRGN NRIP1 NSD2 NSG1 NSL1 NSMF NSUN6 NT5C2 NUCKS1 NUCLEOLIN NUDC NUDCD3 NUDT15 NUDT4 NUP107 NUP160 NUP205 NUP214 NUP37 NUP43 NUP54 NUP58 NUP62 NUP85 NUP88 NUSAP1 NXN NXPH3 NXT1 NXT2 OAT OFD1 OGFOD2 OGG1 OLFML3 OPTN OR12D3 ORC1 ORC5 ORMDL2 OSBPL8 OSGEPL1 OSGIN1 OSMR OTULINL OVOL1 OXA1L OXLD1 OXSM OXSR1 P2RX4 P2RX5 P2RY10 P3H3 P3H4 PA2G4 PACS1 PAF1 PAFAH1B1 PAFAH1B3 PAICS PAK3 PAK5 PALM PANK4 PAPSS2 PARG PARN PARP1 PARP11 PARP12 PARP2 PARP4 PARP8 PARVB PATZ1 PBK PBRM1 PBX3 PCBD1 PCCB PCDH1 PCF11 PCGF2 PCLAF PCM1 PCMT1 PCMTD2 PCNA PCNX4 PCOLCE PCYT1A PCYT1B PDCD1LG2 PDCD6 PDCD6IP PDE1B PDE2A PDE3A PDE6B PDE7B PDE8A PDGFD PDHB PDHX PDK3 PDK4 PDLIM2 PDLIM7 PDPN PDPR PDS5B PDSS1 PDYN PDZD8 PDZRN3 PEA15 PEBP1 PEG10 PEMT PEX1 PEX10 PEX12 PEX16 PEX3 PEX5 PEX5L PEX7 PFDN1 PFDN6 PFKFB1 PFKFB4 PFKP PFN1 PGAM1 PGAP6 PGBD5 PGD PGF PGM1 PGM5 PGRMC1 PGRMC2 PGS1 PHF20L1 PHF24 PHLDA1 PHLDA3 PHLDB1 PHLPP1 PI4K2A PIAS2 PICK1 PIGH PIGQ PIGV PIH1D1 PIK3C2B PIK3C2G PIK3C3 PIK3R4 PILRA PILRB PIN1 PINK1 PIR PITPNA PITRM1 PKIA PKM PKN1 PLA2G15 PLA2G2A PLA2G3 PLA2G4A PLA2G4C PLA2R1 PLAAT3 PLD2 PLEKHA2 PLEKHG6 PLEKHM1 PLIN3 PLK1 PLOD1 PLOD3 PMAIP1 PMPCA PNISR PNP PNPLA2 PNPO POGLUT1 POGLUT2 POGZ POLD1 POLD4 POLDIP2 POLDIP3 POLG2 POLI POLR1C POLR1D POLR2A POLR2C POLR2I POLR2L POLR3D POLR3K POMP POU2AF1 POU2F1 POU3F3 PPA1 PPA2 PPFIA2 PPIA PPIE PPIF PPIH PPM1F PPP1R12A PPP1R12B PPP1R2 PPP2R1A PPP2R3C PPP2R5E PPP3CB PPP3CC PPP4C PPP4R1 PPP6C PPP6R3 PRAF2 PRC1 PRCP PRDM13 PRDM5 PRDX1 PRDX6 PREP PREPL PRF1 PRKAA1 PRKAA2 PRKACA PRKAG1 PRKAR2A PRKDC PRKG1 PRMT1 PRMT5 PROM1 PRPF18 PRPF4 PRPF6 PRPS1 PRR7 PRSS8 PRUNE1 PRUNE2 PSG2 PSKH1 PSMA5 PSMA7 PSMB1 PSMB2 PSMB3 PSMB6 PSMB7 PSMB8 PSMC6 PSMD12 PSMD13 PSME1 PSME2 PSME3 PSMF1 PSMG2 PSORS1C2 PSTPIP2 PTDSS1 PTGIR PTGS1 PTK2 PTOV1 PTP4A2 PTPN12 PTPN2 PTPN22 PTPRA PTPRH PTPRO PTTG1 PUF60 PUM2 PUS7L PWP1 PYCR1 PYGM PYGO1 QKI QPCT QRSL1 R3HCC1L R3HDM4 RAB11A RAB11FIP5 RAB15 RAB17 RAB29 RAB33B RAB3A RAB4B RAB8A RABIF RACGAP1 RAD23A RAD54L RAD54L2 RAI14 RALBP1 RALGAPB RALY RAMP3 RAN RANGAP1 RAPGEF3 RAPGEF5 RARG RASA3 RASAL2 RASL12 RBBP4 RBBP7 RBFOX1 RBM14 RBM15 RBM19 RBM22 RBM23 RBM25 RBM34 RBM42 RBMS2 RBMX2 RCBTB2 RCC1L RCL1 RCN1 RDH11 RDH14 RDX RECQL4 RELA REPIN1 RER1 RETREG2 REX1BD RFC2 RFC3 RFC4 RFK RGCC RGN RHBDL1 RHOA RHOD RIC8B RIMS2 RIMS3 RIN2 RIOK3 RIPK2 RIT2 RMDN3 RMI1 RNASEH2A RNF114 RNF122 RNF126 RNF14 RNF2 RNF216 RNF25 RNF31 RNF4 RNF8 RNH1 RNMT RNPS1 ROGDI RPGR RPH3AL RPL12 RPL13 RPL13A RPL15 RPL17 RPL18 RPL23A RPL26 RPL26L1 RPL31 RPL32 RPL36 RPL36AL RPL37A RPL4 RPL41 RPL7A RPLP0 RPLP2 RPP30 RPP40 RPS13 RPS14 RPS15A RPS17 RPS19 RPS2 RPS27A RPS29 RPS4X RPS4Y1 RPS6KA3 RPS8 RPSA RRAGA RRAGB RREB1 RRP1B RRP9 RSAD2 RSL24D1 RSPH14 RSRC2 RTN2 RTN3 RTN4 RUNX1T1 RUVBL1 RUVBL2 RWDD3 RYK S100A11 S100A4 S100P SAC3D1 SACM1L SALL2 SAP130 SAP18 SAP30 SARDH SASH3 SBSPON SCAMP2 SCAMP3 SCAMP4 SCAMP5 SCAP SCARB1 SCCPDH SCFD1 SCGN SCLY SCML1 SCN3A SCN3B SCN4A SCP2 SCRG1 SCRN1 SDC1 SDHB SDHC SEC13 SEC14L1 SEC14L2 SEC24D SEC31A SEC61A1 SEC61B SEC61G SECISBP2L SEH1L SEL1L SELE SELENOT SEMA3C SEMA6B SEMA6C SEMA6D SENP3 SERINC3 SERPINB5 SERPINH1 SETBP1 SETD1B SETD3 SF1 SF3B1 SFI1 SFRP1 SFRP5 SGCB SGK1 SH2B3 SH3PXD2A SH3TC2 SHB SHC1 SHCBP1 SHFL SHOC2 SHROOM2 SIDT1 SIGIRR SIGLEC9 SIGMAR1 SIM1 SIRT3 SIRT4 SIVA1 SKI SKIC8 SKP2 SLA SLC11A1 SLC12A6 SLC20A2 SLC25A3 SLC25A37 SLC27A2 SLC28A3 SLC29A3 SLC2A11 SLC2A4RG SLC2A6 SLC2A8 SLC31A1 SLC34A2 SLC35A2 SLC35E3 SLC35F2 SLC35H1 SLC39A4 SLC41A3 SLC43A1 SLC44A1 SLC44A4 SLC4A1AP SLC4A3 SLC50A1 SLC52A1 SLC52A2 SLC5A1 SLC7A10 SLC7A4 SLC7A5 SLC7A6 SLC7A8 SLC8A1 SLC9A2 SLC9A6 SLIRP SLK SLPI SMAD2 SMAD9 SMARCA2 SMARCA4 SMARCC1 SMARCE1 SMC3 SMC4 SMOX SMPX SMS SMYD2 SMYD3 SNAI1 SNAP23 SNAP29 SNAPC2 SNF8 SNRNP200 SNRNP35 SNRNP40 SNRPA SNRPB2 SNRPD1 SNRPD2 SNRPE SNRPF SNRPG SNU13 SNUPN SNW1 SNX13 SNX16 SNX17 SNX19 SNX2 SNX24 SNX27 SNX6 SNX7 SOCS7 SORBS2 SORCS3 SOX12 SOX18 SOX4 SOX5 SPAG7 SPARCL1 SPATA2L SPATA7 SPATS2 SPATS2L SPC25 SPCS1 SPDL1 SPG21 SPHK1 SPN SPOCK2 SPON2 SPRED2 SPRYD7 SPSB1 SPTSSA SQSTM1 SRD5A1 SREK1IP1 SRGAP3 SRM SRP14 SRP9 SRPK1 SRPK3 SRPRB SRRD SRRM1 SRRT SRSF3 SRSF5 SRSF6 SRSF7 SS18L1 SSBP1 SSPN SSR2 SSR3 SSRP1 STAMBP STARD3 STIL STK25 STK4 STMN1 STMN3 STMN4 STOML2 STRN STUB1 STX10 STX16 STX8 STXBP5L SULF1 SULT1B1 SULT2B1 SUPT16H SUPT7L SUPV3L1 SURF1 SUSD4 SUV39H1 SYDE1 SYK SYNJ2BP SYNPO SYPL1 SZT2 TAB2 TAF1 TAF10 TAF13 TAF1A TAF5 TAF5L TAF7 TAF9 TAGLN TAGLN2 TARBP2 TARS1 TAS2R16 TATDN2 TAX1BP1 TBC1D12 TBC1D22A TBC1D5 TBCB TBCCD1 TBCD TBL1XR1 TBL2 TBP TBPL1 TBX5 TBXAS1 TCAF1 TCERG1 TCF15 TCF4 TCFL5 TCL1A TCN1 TCTN3 TDP1 TECR TEF TEFM TENM3 TEP1 TERF2IP TERT TES TET3 TFB2M TFDP1 TFF3 TFG TFR2 TGFB2 TGIF2 TGM1 THAP11 THAP12 THBS1 THNSL1 THOC6 THOC7 THRA TIAL1 TIMELESS TIMM17B TIMM22 TIMM9 TIMP1 TIMP4 TIPRL TJAP1 TK1 TLE1 TLK2 TLN2 TLR8 TM2D3 TM4SF1 TM9SF2 TM9SF3 TMCO1 TMCO6 TMED1 TMED2 TMEM100 TMEM106B TMEM109 TMEM127 TMEM131 TMEM14A TMEM14B TMEM151B TMEM158 TMEM161A TMEM177 TMEM243 TMEM254 TMEM259 TMEM260 TMEM33 TMEM50A TMEM74B TMEM80 TMEM94 TMEM9B TMLHE TMPO TMX2 TNFRSF10C TNFRSF21 TNK1 TNKS TNN TNNI3 TNNI3K TNPO1 TNS1 TNS4 TOMM20 TOMM34 TOMM70 TOP1 TOP2A TOP2B TOP6BL TOPBP1 TOX4 TP53 TP53BP2 TP53I11 TP63 TP73 TPD52 TPI1 TPM1 TPRKB TPX2 TRA2A TRAF3IP3 TRAF4 TRAM2 TRAPPC14 TRAPPC4 TRAPPC9 TREX2 TRIAP1 TRIM13 TRIM2 TRIM21 TRIM25 TRIM28 TRIM3 TRIM45 TRIM62 TRIM66 TRIP11 TRIP13 TRIP6 TROAP TRPC1 TRPC6 TRRAP TSKS TSKU TSLIG3A TSNAX TSNAXIP1 TSPAN13 TSPAN3 TSPAN4 TSPAN6 TSPO TSPYL1 TTBK2 TTC19 TTC23 TTC27 TTC28 TTF2 TTK TTLL12 TTLL3 TUBA1A TUBA4A TUBB TUBB2B TUBB4A TUBGCP4 TUBGCP5 TUT4 TWIST1 TXLNA TXNRD1 TYMS TYRO3 U2AF2 UAP1 UBAP1 UBB UBE2A UBE2C UBE2E1 UBE2M UBE2N UBE2S UBE2W UBE3B UBE3C UBE4A UBIAD1 UBL4A UBN1 UCHL5 UCN UFD1 UFM1 UGCG UGDH ULK1 ULK2 UNC119B UNC13A UNC50 UNG UPB1 UPF2 UPF3A UPP1 UQCR10 UQCRB UQCRFS1 UQCRQ URB2 URI1 USP1 USP12 USP16 USP19 USP2 USP20 USP33 USP34 USP39 USP5 UTP18 UTP3 UTP6 UTRN UVRAG VAMP1 VAMP4 VAMP5 VAPA VAPB VAT1 VCL VCP VDAC2 VDAC3 VDR VEGFA VEZF1 VGF VGLL4 VIM VIP VIPR1 VIPR2 VKORC1 VPS13A VPS13B VPS16 VPS28 VPS33A VPS37C VPS52 VPS54 VPS8 VRK1 VSIG4 VTI1B VWA1 VWA8 WAC WAPL WARS1 WARS2 WASHC3 WASHC4 WDR1 WDR12 WDR19 WDR3 WDR37 WDR43 WDR45B WDR7 WDR70 WDR76 WDR77 WDR82 WDR91 WHR1 WIZ WLS WNT7A WSB1 WWC3 WWP1 XCL1 XPC XPO1 XPO6 YEATS4 YLPM1 YME1L1 YPEL5 YRDC YTHDF2 YWHAE YWHAZ ZBED4 ZBTB1 ZBTB14 ZBTB18 ZBTB24 ZBTB3 ZBTB38 ZBTB7B ZC3H13 ZCWPW1 ZDHHC6 ZEB1 ZFHX2 ZFP2 ZFP36L1 ZFP36L2 ZFP37 ZFPM2 ZFR2 ZKSCAN3 ZKSCAN4 ZMPSTE24 ZMYM1 ZMYM3 ZNF10 ZNF12 ZNF132 ZNF146 ZNF154 ZNF16 ZNF165 ZNF174 ZNF200 ZNF212 ZNF215 ZNF219 ZNF222 ZNF226 ZNF227 ZNF234 ZNF248 ZNF264 ZNF304 ZNF334 ZNF34 ZNF35 ZNF391 ZNF394 ZNF395 ZNF430 ZNF440 ZNF451 ZNF484 ZNF500 ZNF512B ZNF557 ZNF576 ZNF593 ZNF614 ZNF654 ZNF668 ZNF669 ZNF672 ZNF688 ZNF696 ZNF75D ZNF783 ZNF813 ZNF821 ZNF839 ZNF93 ZNHIT2 ZNRD2 ZPR1 ZSCAN9 ZSWIM8 ZWINT
